Source: Rummagene, which extracts columns of genes from supplementary tables. Genes are given as human symbols even where the study used another organism, and not in the table's order.

Genes (32): EIF2AK2, CLN3, ULK1, BECN1, CAPNS1, GABARAPL1, EEF2, WIPI2, CDKN1B, NCKAP1, ATG7, DAPK1, GAPDH, FAS, SERPINA1, P4HB, HGS, ITGB4, GABARAP, ERN1, CCL2, ARSB, BAG3, DLC1, CALCOCO2, CAMKK2, CAPN1, CANX, TSC2, CDKN2A, ATG9A, CASP3
Column: fimmu-12-695865.nxml--Gene_symbol
Caption: DrugBank database. The protein products of eight ARGs were identified as drug targetable ( **Table 2**)  Eight OS-related ARGs targeted by the drugs available from DrugBankCASP3EEF2GAPDHCAPN1DAPK1SERPINA1CANXCCL2

Genes (8): CCL2, CAPN1, CANX, CASP3, SERPINA1, EEF2, DAPK1, GAPDH
Column: fimmu-12-695865.nxml--Gene_Symbol

Genes (187): FADD, ATG4B, CTSD, RAB33B, PRKAR1A, CLN3, SQSTM1, MAP2K7, ATF4, AMBRA1, MAP1LC3B, CAPN10, PIK3C3, ATF6, BCL2L1, TSC2, RAC1, CTSB, BCL2, DDIT3, BIRC5, ST13, BAK1, HSPB8, SIRT1, ATG16L1, GRID2, PPP1R15A, NRG2, IFNG, GABARAP, NAMPT, PTK6, IKBKE, RGS19, MLST8, ARNT, SERPINA1, CASP1, CALCOCO2, NFKB1, CANX, FOXO3, EGFR, TNFSF10, ATG3, RAB7A, DAPK2, BAX, PEX14, PRKAB1, CFLAR, EDEM1, KLHL24, FKBP1B, ITGB4, FOS, BID, CASP4, DAPK1, BECN1, USP10, ITGA6, FAS, GAPDH, ATG9A, ARSA, PINK1, VAMP7, TP53, ATG12, MTOR, CXCR4, EIF4EBP1, IKBKB, SAR1A, EIF2AK3, WDR45, RHEB, PTEN, EEF2, CDKN2A, CASP8, ATIC, MAPK1, RUBCN, KIF5B, ERO1A, SH3GLB1, BAG3, MTMR14, RB1, PRKCQ, RELA, PRKCD, MAPK9, MAPK3, EIF2S1, MAPK8IP1, ULK1, CX3CL1, SPHK1, CDKN1A, HGS, CCL2, DIRAS3, CAPN1, VAMP3, HDAC6, ATG5, MYC, CCR2, NCKAP1, FOXO1, PIK3R4, MAPK8, BAG1, RAF1, LAMP1, MAP1LC3C, MBTPS2, LAMP2, EIF4G1, HSP90AB1, TP63, PEX3, CHMP2B, ERBB2, GABARAPL2, HSPA5, TSC1, STK11, PELP1, ULK2, CDKN1B, ATG4A, DNAJB1, EIF2AK2, RAB11A, ERN1, NFE2L2, APOL1, NBR1, PEA15, SIRT2, ITGB1, BNIP3, ITPR1, RPS6KB1, PARP1, ATG2B, CASP3, P4HB, CD46, GABARAPL1, GAA, TP73, TM9SF1, CAPN2, ATG10, DLC1, GNAI3, PRKN, VEGFA, RAB1A, ITGA3, HDAC1, HIF1A, UVRAG, IL24, NRG1, BNIP3L, ARSB, WIPI2, BNIP1, DNAJB9, CAPNS1, RB1CC1, TBK1, WDFY3, ATG2A, WIPI1, CAMKK2, NPC1, RAB5A, ATG7, DRAM1
Column: Table_2.xls-Table_S2-Table_S2_Autophagy-related_genes_retrieved_from_the_Human_Autophagy_Database
Caption: total of 187 ARGs were available in the expression profiles obtained from GSE37642 ( **Table S2**)  Click here for additional data file

Genes (16): XBP1, TP53, RELA, STAT3, NFYC, SP1, NFYB, JUN, STAT1, CEBPA, ING4, E2F1, NFKB1, HSF1, NFYA, HOXB7
Column: Table_3.xls-Table_S3-Table_S3_Key_regulated_factors_of_OS-related_ARGs_in_AML_patients_FDR_0_05
Caption: regulators of the OS-related ARGs, 16 TFs were identified in the TRRUST database ( **Table S3**)  Click here for additional data file

Paper: PMC8200670
